Gene lists read by software from the paper's tables and supplementary files (Rummagene). Names were converted to human gene symbols, whatever the organism studied; row order is not kept.

Genes (7): AKT1, BCL2, ESR1, IL6, JUN, TNF, TP53
Column: 12672_2025_Article_2708.nxml-Table_1-Gene_name

Genes (20): AKT1, APOB, AR, CASP8, CCND1, CDKN2A, CHEK2, EGFR, EPHB2, ERBB2, ESR1, IL1B, IRF1, MET, MPO, NQO1, PTEN, RB1, TOP2A, TP53
Column: 12672_2025_Article_2708.nxml-Table_2-Target

Genes (20): BAX, BCL2, CDK4, CYP3A4, ERBB3, HIF1A, HSP90AA1, IGF2, IL2, IL6, JUN, MAPK1, MDM2, MYC, NFE2L2, PPARG, RAF1, TGFB1, TNF, VEGFA
Column: 12672_2025_Article_2708.nxml-Table_2-Target_1

Genes (20): ABCG2, BIRC5, CASP3, CDK2, CDKN1A, CXCL8, CYP1A1, CYP1A2, EGF, GSTM1, GSTP1, ICAM1, IFNG, IL10, MMP2, MMP9, PIK3CG, PTGS2, RXRA, UGT1A1
Column: 12672_2025_Article_2708.nxml-Table_2-Target_2

Genes (20): ABCC1, ADIPOQ, BCL2L1, CAV1, CCL2, CRP, CYP19A1, FASN, FOS, IGFBP3, MAPK8, MMP1, PARP1, PCNA, PGR, PLAU, PPARA, SERPINE1, STAT1, TIMP1
Column: 12672_2025_Article_2708.nxml-Table_2-Target_3

Genes (19): CASP9, CHEK1, ESR2, GSK3B, HMOX1, HSPA5, IL1A, IL4, INSR, MAPK14, MAPK3, MCL1, NFKBIA, NOS2, NR1I2, RASSF1, RELA, SPP1, SREBF1
Column: 12672_2025_Article_2708.nxml-Table_2-Target_4

Genes (20): ACACA, AHR, BAD, CCNA2, CCNB1, CD40LG, CHUK, CREB1, CTSD, CYP1B1, DPP4, F3, HMGCR, HSPB1, MMP3, NOS3, PRKCA, SOD1, TOP1, VCAM1
Column: 12672_2025_Article_2708.nxml-Table_2-Target_5

Genes (14): AKT1, BCL2, CCND1, EGFR, ESR1, HSP90AA1, IL1B, IL6, JUN, MAPK1, MAPK3, MYC, TNF, TP53
Column: 12672_2025_Article_2708.nxml-Table_3-Gene_name

Genes (14): BCL2L1, CASP3, CCL2, CDK4, CDKN1A, CDKN2A, CXCL8, FOS, HIF1A, IFNG, MAPK14, MAPK8, MDM2, RELA
Column: 12672_2025_Article_2708.nxml-Table_3-Gene_name_1

Genes (8): GSK3B, HSP90AA1, JUN, PIK3CG, PPARG, PTGS2, RB1, TOP2A
Column: 12672_2025_Article_2708.nxml-Table_4-Gene_name

Genes (8): AR, BCL2, CASP3, CASP9, DPP4, ESR1, GSTP1, IL10
Column: 12672_2025_Article_2708.nxml-Table_4-Gene_name_1

Genes (11): ADRB2, DPP4, ESR1, GSK3B, HSP90AA1, IL10, JUN, PIK3CG, PPARG, PTGS2, RB1
Column: 12672_2025_Article_2708.nxml-Table_6-Gene_name

Genes (10): AKT1, BAX, BCL2, CDKN1A, GSTP1, MAPK1, MMP9, NOS3, RXRA, TP53
Column: 12672_2025_Article_2708.nxml-Table_6-Gene_name_1

Paper: PMC12170481
